Paper: PMC11139680 (part 1 of 5)
Source: Rummagene, which extracts columns of genes from supplementary tables. Genes are given as human symbols even where the study used another organism, and not in the table's order.

Column: bmb-57-5-232-supple2.xlsx-cluster0_vs_others-Supplementary_file_4_A_list_of_differentially_expressed_genes_DEGs_and_enriched_GO_terms_between_among_clusters
Genes (539): ADGRL4 ADK ADSL AK2 AKAP9 ANLN ANP32B ANP32E ANPEP ANXA1 AP2M1 APLP2 APOBEC3C ARHGAP18 ARHGAP22 ARL14EP ATP5F1A ATP5F1B ATP5PB ATP6V0E1 ATRX ATXN7L3B AURKA AURKAIP1 AZIN1 BAG2 BAZ1A BCAP31 BCAT1 BICD2 BIRC5 BLOC1S6 BRD7 BRIX1 C12orf75 C1QBP CACYBP CALCOCO2 CAP1 CAV1 CAVIN3 CCDC59 CCNB1 CCT2 CCT3 CCT4 CCT5 CCT6A CCT8 CD248 CDC123 CDC20 CDK2AP2 CDK4 CDKN3 CEBPZ CEBPZOS CENPF CENPU CEP152 CEP55 CEP57 CHCHD1 CHMP1A CHMP3 CHURC1 CISD1 CISD2 CKAP2L CKLF CKS2 CLSPN CMC2 CNRIP1 COPB1 COPB2 COX16 COX17 CSKMT CTCF CTNNBL1 CTR9 CTSC CTSZ CWC15 CYCS CYP1B1 DBNL DDX10 DDX18 DDX21 DDX5 DHX9 DNAJB11 DNAJC10 DNAJC17 DNAJC2 DNAJC7 DNAJC9 DPT DPYSL2 DRAP1 DTYMK DUT DYNC1LI2 DYNLRB1 EBNA1BP2 ECI2 EEF1A1 EI24 EIF1AX EIF2A EIF2S2 EIF3D EIF3H EIF3K EIF3M EIF4EBP1 EIF5B ELOC ENO1 ENY2 EPB41L2 EPRS1 ERH ERLIN1 ESCO2 EXOSC8 EXTL2 FABP5 FAM32A FBL FBXO5 FBXO9 FCF1 FDPS FMC1 FN1 FSCN1 FTH1 FTL FTSJ3 FXYD5 GALNT1 GAPDH GMNN GNG5 GNL3 GNPNAT1 GOLGA2 GOLM1 GPX1 GPX4 GSPT1 GSTM3 GSTO1 GTF2I GTF3C6 H2AZ1 H4C3 HADHA HAS2 HAX1 HMGA1 HMGA2 HMGB1 HMMR HNRNPA1 HNRNPA2B1 HNRNPAB HNRNPD HNRNPDL HNRNPM HNRNPR HNRNPU HSP90AA1 HSP90AB1 HSP90B1 HSPA5 HSPA8 HSPA9 HSPB6 HSPD1 HSPE1 HSPH1 HTATSF1 IER2 IFITM2 IGF2BP3 IGFBP3 IK ILF2 ILF3 ITGA2 ITGB1 ITGB3BP ITSN1 JPT1 KARS1 KDELR2 KDSR KIF11 KIF1B KIF20B KMT2E KPNA2 KPNB1 LAMP1 LARP1B LBR LDHB LGALS1 LMNA LMO4 LRRC59 LRRFIP1 LTBP1 LYPLA1 LYRM2 MAFG MAGOH MAP1A MAP1LC3B MCM6 MGLL MICU1 MIER1 MKI67 MKKS MMADHC MORF4L2 MPZL1 MRM2 MRPL15 MRPL17 MRPL52 MRPL55 MRPS15 MRPS18C MRPS5 MSANTD4 MT-ATP6 MT-ATP8 MT-CO1 MT-CO2 MT-CO3 MT-CYB MT-ND1 MT-ND2 MT-ND3 MT-ND4 MT-ND4L MT-ND5 MT1E MT1X MT2A MTIF2 MXRA8 NAA50 NABP1 NACA NANS NAPG NASP NDUFA12 NDUFAF8 NDUFB10 NDUFB6 NDUFS2 NDUFV3 NES NFE2L1 NHP2 NIN NIPA2 NMI NOLC1 NOM1 NOP16 NOP53 NOP56 NOP58 NPM1 NREP NSRP1 NUCLEOLIN NUDC NUDCD1 NUDT21 NUDT4 OTUB1 PA2G4 PABPC4 PAICS PAIP2 PARK7 PARP1 PBK PCBP1 PCMT1 PCNA PDCD5 PDIA3 PDIA4 PDIA6 PDLIM1 PEA15 PES1 PFN1 PGRMC1 PHPT1 PJA2 PLGRKT PLP2 POLE3 PPCS PPFIBP1 PPP1R7 PRC1 PRELID1 PRMT1 PRMT2 PRR11 PSMA2 PSMA3 PSMA4 PSMB1 PSMB4 PSMB7 PSMC3IP PSMC5 PSMC6 PSMD14 PSMD2 PSMD4 PSME4 PTGES3 PTGR1 PTOV1 PTTG1 PUM3 PWP1 RAC1 RACK1 RALA RAN RANBP1 RAP1B RARS1 RB1CC1 RBBP6 RBBP7 RBM3 RBM42 RBM8A REST RGS10 RMDN1 RNF181 RPA3 RPL10 RPL10A RPL11 RPL12 RPL13 RPL14 RPL15 RPL18 RPL21 RPL22L1 RPL23 RPL23A RPL24 RPL26 RPL27 RPL27A RPL3 RPL34 RPL35 RPL36 RPL36A RPL36AL RPL37 RPL37A RPL38 RPL4 RPL5 RPL6 RPL7A RPL8 RPL9 RPLP0 RPS11 RPS13 RPS14 RPS15 RPS15A RPS16 RPS19 RPS2 RPS20 RPS21 RPS23 RPS25 RPS27 RPS27A RPS3 RPS4X RPS5 RPS6 RPS7 RPS8 RPSA RRAGA RRM2 RRP15 RSU1 RUVBL1 RYK SAA1 SAP30BP SAR1A SCN9A SDF2L1 SEC13 SEC31A SELENOK SELENOS SEM1 SERBP1 SERPINB6 SF3B5 SFRP1 SH3BGRL3 SH3KBP1 SHCBP1 SHOC2 SLAIN2 SLC20A1 SLC25A3 SLIRP SMAP2 SMC4 SMC6 SNRNP35 SNRPA1 SNRPB SNRPB2 SNRPC SNRPD1 SNRPD3 SNRPE SNRPF SNRPG SNU13 SPARC SPDL1 SPEN SPTBN1 SQLE SREK1 SRM SRP72 SRPX SRRT SRSF10 SRSF3 SRSF7 SSR3 SSRP1 SSU72 STC1 STIP1 STK39 STMN1 SUB1 SUGT1 SWAP70 SYNCRIP TACC3 TAGLN2 TARS1 TCEA1 TCEAL3 TCEAL8 TCOF1 TCP1 TDG TGS1 TIMM10 TIMM17A TIMM21 TMED4 TMEM126A TMEM126B TMEM237 TMEM263 TMEM97 TOMM40 TOP2A TPI1 TPM2 TPM3 TPX2 TRIO TRMT6 TSPAN3 TTC3 TUBA1A TUBA1B TUBA1C TUBB4B TWF1 TXNL1 UACA UBA2 UBB UBE2C UBE2E1 UBE2L3 UBXN4 UGP2 UHMK1 USP1 USP15 UXT VCAN VEPH1 VIM WDR3 XPOT YBX3 YIPF5 YME1L1 YWHAG YWHAH ZKSCAN1 ZMAT2 ZNF106

Column: bmb-57-5-232-supple2.xlsx-cluster1_vs_others-Unnamed_0
Genes (631): ABRACL ACBD3 ACTR2 ADAMTS2 ADK ADRM1 AKAP9 AKR1C1 ANKRD11 ANP32B ANTXR1 ANXA1 ANXA2 APOL1 APOL2 APRT ARHGAP24 ARHGEF12 ARID5B ARPC2 ARPC3 ASAP2 ATF6 ATG12 ATP5F1B ATP5F1C ATP5IF1 ATP5MC1 ATP5MC2 ATP5MC3 ATP5ME ATP5MF ATP5MG ATP5MK ATP5PB ATP5PD ATP5PF ATP6V0B ATRX ATXN7L3B AURKAIP1 B4GALT1 BACE1 BAZ1B BLOC1S6 BOD1L1 BOLA3 BPTF BRD4 BRD8 BRIX1 BTF3 C12orf75 C19orf12 C1QBP C5orf24 C6orf62 CALD1 CALM2 CAVIN3 CBR1 CCDC186 CCDC47 CCNB1 CCT3 CCT4 CCT5 CCT8 CD82 CDC20 CDC42EP3 CDKN1A CDKN3 CEP95 CERT1 CFAP298 CFL1 CHCHD2 CHD9 CIAO2B CKLF CKS2 CLIP1 CMSS1 CNN2 CNTLN COL1A1 COL5A1 COL6A3 COPB1 COPB2 COPE COX4I1 COX5B COX6A1 COX6B1 COX6C COX7A2 COX7B COX8A COXFA4 CREB3 CSKMT CSNK1A1 CST3 CTHRC1 CTNNAL1 CTNNB1 CTR9 CTSC CUL5 CWC15 CWF19L2 CYC1 CYCS DAB2 DBI DCAF5 DDIT3 DDR2 DDX17 DDX18 DDX39A DLGAP5 DNAJC15 DRAP1 DSE DST DUT DYNC1LI2 DYNLL1 DYNLRB1 EBNA1BP2 ECI2 EDF1 EEA1 EEF1E1 EIF1AX EIF3I EIF3K EIF3M EIF4G3 EIF4H ELOC EMC7 EMP3 ENOX2 ENY2 EPN2 ERGIC1 ERH ETFA EXOSC8 FABP5 FADS1 FAM32A FAU FBLN1 FBN2 FDPS FNBP1L FNBP4 FOXO3 FSTL1 FTH1 FTL FTSJ3 FXYD5 GADD45B GADD45GIP1 GALNT1 GAPDH GATAD1 GIGYF2 GLTP GMNN GNB1 GNG11 GNG5 GOLGA2 GOLGA3 GOLGB1 GOPC GPATCH8 GSPT1 GSTO1 GSTP1 GTF3C6 H2AZ1 H2AZ2 H4C3 HAUS1 HECTD1 HEXB HMGB1 HMGCS1 HMMR HMOX1 HNRNPA2B1 HNRNPC HNRNPD HNRNPM HNRNPR HSDL2 HSF1 HSP90AA1 HSP90AB1 HSP90B1 HSPA5 HSPA8 HSPD1 HSPE1 ICE1 IER3IP1 IFITM2 IFITM3 IFT25 IGFBP6 IL1R1 IL6ST INHBA ITGB1 ITGB3BP ITSN1 ITSN2 JMJD1C JPT1 KCTD12 KIAA0232 KIF20B KLF9 KMT2E KPNA2 KRT10 LDHB LGALS1 LRP1 LSM3 LSM7 LTBP2 LUZP1 MACF1 MAGOH MANF MAP1LC3B MAP4K4 MARCKS MDH1 MDM2 MED29 MESD METTL26 MGST3 MICOS10 MKKS MMP14 MPHOSPH6 MPZL1 MRPL1 MRPL13 MRPL14 MRPL22 MRPL32 MRPL33 MRPL36 MRPL41 MRPL51 MRPL52 MRPL54 MRPL57 MRPS15 MRPS18C MRPS21 MSMO1 MT-ATP6 MT-ATP8 MT-CO1 MT-CO2 MT-CO3 MT-CYB MT-ND1 MT-ND2 MT-ND3 MT-ND4 MT-ND4L MT-ND5 MT1E MT1X MT2A MTIF3 MXRA7 MXRA8 MYDGF MYL12A MYL12B MYL6 MZT2A MZT2B NABP1 NACA NANS NASP NDRG1 NDUFA12 NDUFA7 NDUFB3 NDUFB4 NDUFB6 NDUFB8 NDUFB9 NDUFC2 NDUFS6 NDUFS7 NFE2L1 NFIX NHP2 NID1 NIFK NME1 NOL7 NOP16 NOP58 NPM1 NR2F2 NRP2 NUCLEOLIN NUDT5 NUMA1 OAZ1 OLA1 ORMDL2 OST4 PA2G4 PALLD PAPPA PARK7 PCBP1 PCMT1 PCNA PCOLCE PDCD5 PDCL3 PDIA3 PDIA6 PEA15 PET100 PFDN2 PFN1 PHACTR2 PISD PLAUR PLEKHA2 PLGRKT PLP2 PNISR POLR2L POMP PPDPF PPIA PPIB PRDX4 PRMT1 PRMT2 PRNP PROCR PRPF38B PRRC2C PSMA2 PSMA3 PSMA4 PSMA7 PSMB1 PSMB2 PSMB4 PSMB5 PSMB6 PSMB7 PSMC1 PSMC2 PSMD1 PSMD14 PSMD2 PSME2 PTPN1 PTPN11 PTRH2 PTTG1 PTTG1IP PUM3 PWP1 PXDN QKI QPRT RAB1B RAC1 RAN RANBP1 RARS1 RBBP6 RBIS RBM42 RBM8A RBPJ RBX1 REST RETSAT REV3L REXO2 RGS10 RIOK1 RIOK3 RND3 RNF168 RNF181 RO60 RPA3 RPF1 RPL10 RPL10A RPL11 RPL12 RPL13 RPL14 RPL15 RPL18 RPL19 RPL21 RPL22L1 RPL23 RPL23A RPL24 RPL26 RPL26L1 RPL27 RPL27A RPL29 RPL3 RPL30 RPL34 RPL35 RPL35A RPL36 RPL36A RPL36AL RPL37A RPL38 RPL4 RPL5 RPL6 RPL7A RPL7L1 RPL8 RPL9 RPLP0 RPLP1 RPLP2 RPS12 RPS13 RPS14 RPS15 RPS15A RPS16 RPS19 RPS2 RPS20 RPS21 RPS23 RPS25 RPS26 RPS27 RPS27A RPS28 RPS29 RPS3 RPS4X RPS5 RPS6 RPS6KA2 RPS7 RPS8 RPSA RRS1 RSBN1L RSRP1 RSU1 RTF1 RTN3 RUNX1T1 RYBP S100A10 S100A11 S100A13 S100A6 SCD SCRG1 SDF2L1 SDHAF2 SEC22B SEC61B SEC61G SELENOH SELENOK SEM1 SEMA3C SENP2 SERBP1 SETD2 SETD5 SF3B5 SF3B6 SH3BGRL3 SLC25A3 SLC25A5 SLF2 SLFN5 SLIRP SLK SMIM14 SMS SNAP23 SNRPB SNRPB2 SNRPC SNRPD1 SNRPD2 SNRPD3 SNRPE SNRPF SNRPG SNU13 SPA17 SPEN SQSTM1 SREK1 SRGAP1 SRI SRPX SRRM2 SRRT SSR2 SSR4 SSRP1 STAT1 STAT3 STEAP1 STK38 STK4 STMN1 SUB1 SUGP2 SUGT1 SUMF2 SWAP70 TAF13 TAGLN2 TBC1D5 TBCA TCEAL8 TEAD1 TGFBR2 THY1 TIMM10 TIMM17A TLK1 TMA7 TMBIM1 TMED4 TMEM147 TMEM258 TMEM263 TMEM87A TMSB10 TMSB4X TMT1A TMTC3 TNC TNPO3 TOR1AIP2 TPI1 TPM2 TRAPPC4 TRMT112 TROAP TSC1 TSC22D3 TSPAN5 TTC3 TUBA1A TUBA1B TUBA1C TUBB4B TUBB6 TXLNA TXNDC17 TXNDC9 TXNRD1 UACA UBA52 UBB UBE2H UBN1 UBXN4 UCHL5 UFD1 UFL1 UGP2 ULBP1 UQCRB UQCRQ USP53 USP8 UXT VAT1 VCL VDAC2 VGLL3 VIM WNK1 WNT5A WTAP XRCC6 YME1L1 YWHAG ZBTB4 ZEB2 ZFC3H1 ZFP36L2 ZKSCAN1 ZNF106 ZNF33A ZNF638

Column: bmb-57-5-232-supple2.xlsx-cluster2_vs_others-Unnamed_0
Genes (537): AAMP ACAT2 ACBD3 ACP1 ACTB ACTR2 ADK ADRM1 AFG3L2 AKR1C1 ALDOA AMD1 ANAPC11 ANLN ANP32B ANXA2 AP2S1 APRT ARCN1 ARF1 ARHGAP22 ARL6IP5 ARLN ARPC1B ARPC2 ASPH ATP5F1B ATP5F1C ATP5IF1 ATP5MC1 ATP5PF ATP6V0B ATP6V0E1 BAX BCAP31 BCCIP BCLAF1 BEST1 BIRC5 BLOC1S6 BLZF1 BOLA3 BRD9 BUD23 BZW1 C11orf58 C12orf75 C14orf119 C19orf53 C1QBP CALD1 CALM1 CALM3 CALR CAP1 CAPN2 CAV1 CAVIN1 CBR1 CBX1 CBX3 CBX5 CCDC124 CCDC137 CCNB1 CCND1 CCT5 CCT6A CCT7 CD320 CD44 CD59 CD63 CD81 CDC20 CDC42 CEBPZOS CENPF CHCHD2 CHD8 CHLSN CHMP3 CIB1 CIRSR CKAP2 CKAP4 CKS2 CLDN11 CLSPN CMSS1 CNBP CNOT7 CNRIP1 COL11A1 COL1A1 COL1A2 COL3A1 COPE COPS8 COPS9 CORO1C COTL1 COX16 COX20 COX6B1 COX6C COX7A2 COX7B CSNK2A1 CSTF3 CTSC CXCL5 CXCL8 CYB5B CYC1 CYCS CYP51A1 DCBLD2 DDX18 DDX21 DDX46 DDX50 DENR DHX38 DKC1 DNAJA1 DNAJC7 DNMT1 DRAP1 DTD1 DYNLL1 DYNLT1 ECHDC1 ECHS1 EEF1A1 EEF1E1 EIF2B3 EIF2B4 EIF3I EIF5A ELOC EMC6 EMP1 EMP3 ENO1 ENSA ERG28 ERH ESF1 ETFB EXOSC8 EXTL2 EZR FABP5 FADS2 FARSB FBLN5 FCF1 FKBP1A FKBP2 FLII FN1 FUS FXYD5 G3BP2 GADD45GIP1 GAPDH GATAD2A GBP3 GGH GLIPR1 GLO1 GLRX3 GMNN GNB2 GNG12 GNL3 GNPNAT1 GPATCH4 GPN3 GPX1 GRB2 GRPEL1 GSPT1 GSTO1 GTF2F1 GTF3A GTF3C6 GTPBP4 H2AZ1 H2AZ2 H4C3 HAS2 HELLS HIGD2A HMGA1 HMGB1 HMGCS1 HMGN1 HMGN2 HMMR HNRNPAB HNRNPD HNRNPH3 HNRNPK HNRNPM HPF1 HSBP1 HSP90AA1 HSP90AB1 HSP90B1 HSPA4 HSPA5 HSPA8 HSPA9 HSPD1 HSPE1 IDI1 IER3IP1 IGFBP6 IKBIP ING2 INHBA INSIG1 ISG20L2 JPT1 KDELR1 KDELR2 KIF20B KPNA2 KRT10 LAMA2 LAMB1 LAP3 LARP7 LDHB LEO1 LEPROTL1 LGALS1 LRRC59 LRRFIP1 LSM3 LSM5 LSM7 LYAR LYRM2 MAGOHB MAN1A1 MANF MAP1A MAP4 MAP7D3 MESD METTL26 MGLL MICOS10 MKI67 MLEC MNAT1 MPG MRPL1 MRPL13 MRPL14 MRPL19 MRPL27 MRPL33 MRPL36 MRPL52 MRPL57 MRPS10 MRPS21 MRPS23 MRPS25 MRPS26 MRPS35 MSMO1 MT-ATP6 MT-ND4L MT1E MT2A MYDGF MYL6 MYL9 MYO1B MZT2A NCBP2 NDUFA7 NDUFAB1 NDUFAF8 NDUFB2 NDUFB4 NDUFB9 NDUFC2 NDUFS1 NDUFV2 NEDD8 NES NFE2L1 NFE2L2 NHP2 NIN NIT2 NME1 NMT1 NOL7 NOP10 NOP16 NOP58 NQO1 NSRP1 NT5C NUCLEOLIN NUDC NUDT5 NUMA1 NUSAP1 NUTF2 OGFOD1 OLA1 PA2G4 PABPC1 PAICS PCNP PDAP1 PDCD10 PDCL3 PDIA3 PDIA6 PEA15 PFDN2 PFN1 PGP PGRMC1 PHB1 PHF3 PIN1 PKM PLAUR PLP2 PNO1 POLE3 POLR1F POLR1G POLR2K POLR2L POPDC3 PPA1 PPAT PPIA PPIB PPID PPM1G PPP1R14B PPP2CA PPP2R2A PPP4C PRC1 PRDX1 PRDX2 PRDX6 PREB PRMT1 PRPF4 PRR11 PRRX1 PSMA7 PSMB2 PSMB5 PSMB6 PSMC1 PSMC3 PSMC3IP PSMD1 PSMD13 PSMD14 PSMD2 PSMD8 PSME3 PTGES3 PTGR1 PTOV1 PTPN1 PTRH2 PTTG1 PYURF RAB7A RAB8A RALB RAN RANBP1 RARS2 RBM28 RBM8A RDH11 RECQL REX1BD REXO2 RGS10 RHOC RNF168 RPF1 RPL22L1 RPL26L1 RPL37 RPL7L1 RPS25 RRP1B RRP36 RRS1 RSL1D1 S100A10 S100A16 S100A4 S100A6 SDF2L1 SEC31A SEC61A1 SEC61G SEC62 SELENOH SELENOM SELENOW SERBP1 SERPINE1 SERPINE2 SGTA SH3BGRL3 SH3KBP1 SHCBP1 SKA2 SKP1 SLBP SLC20A1 SLC25A5 SLIRP SLK SMAP2 SMC4 SMS SNRPB SNRPC SNRPD1 SNRPD2 SNRPF SNRPG SON SPCS2 SPDL1 SPRYD7 SPTSSA SQLE SRGN SRI SRP72 SRPRA SRPRB SRRM1 SRSF3 SSR2 SSRP1 STEAP1 STIP1 STMN1 STMP1 SUB1 TACC3 TAF12 TAF13 TAGLN TAGLN2 TCOF1 THY1 TIMM13 TIMM17A TIMM8B TIMP1 TIMP3 TK1 TMA16 TMEM183A TNFRSF12A TOMM20 TOMM22 TOP2A TPI1 TPM1 TPM3 TPT1 TPX2 TRAPPC1 TRAPPC4 TRIAP1 TRMT10C TRMT112 TSLIG3A TSLIG3B TSR1 TSR2 TTC1 TUBA1B TUBA1C TUBB2A TUBB4B TUBB6 TUT7 TXN TXNL4A TYW3 UACA UAP1 UBE2K UBE2L3 UBE2N UBE2V2 UCHL1 UCHL5 UQCC2 UQCR10 UQCRC1 UQCRQ UROD USP10 UTP14A VDAC2 VKORC1 VPS29 WBP11 XRCC6 XRN2 YIPF5 YWHAH YWHAQ YWHAZ ZCCHC17 ZMAT2 ZNF706 ZWILCH

Column: bmb-57-5-232-supple2.xlsx-cluster3_vs_others-Unnamed_0
Genes (221): ACIN1 ACTB ACTG1 ACTR2 AKAP12 ALCAM ALDOA ANP32E ARF1 ARHGAP22 ARPC1B ARPC2 ARPC5 ASCC3 ASPH B2M BAZ1B BIRC5 BZW1 C12orf75 C1R C1S CALD1 CALM1 CANX CAP1 CAV1 CAVIN1 CBX1 CBX3 CCDC88A CCND1 CCT6A CD63 CDV3 CENPF CKAP2L CLDN11 CLSPN CNBP COL11A1 COL1A1 COL1A2 COL3A1 COL8A1 CPSF2 CST3 CTSK CXCL5 CYCS CYP1B1 DCBLD2 DCN DDX21 DEK DEPDC1 DIAPH1 DNMT1 DPT DRAP1 EIF2S1 EIF3A EIF5A EMP1 ENO1 FABP5 FKBP1A FTH1 FTL FUS G3BP2 GAPDH GLO1 GNG12 GNPNAT1 GSPT1 GTPBP4 H2AZ1 H4C3 HAS2 HDGF HELLS HMGA1 HMGB1 HMGN2 HNRNPA1 HNRNPA2B1 HNRNPA3 HNRNPAB HNRNPD HNRNPH3 HNRNPM HNRNPU HSP90AA1 HSP90B1 HSPA5 HSPA9 HSPD1 HYCC1 IFI6 IFITM3 IGF2BP2 IGF2BP3 IGFBP3 ILF3 INSIG1 ITGA2 ITGBL1 KIF5B KNL1 KPNB1 LGALS1 LMAN1 LRRC59 LRRFIP1 MAP1B MAP4 MFAP4 MFAP5 MFGE8 MGLL MGST1 MKI67 MLEC MMP2 MSN MT-CO1 MT-CO2 MT-ND3 MT1E MT2A NES NNMT NOLC1 NOP56 NPC2 NREP NUCKS1 NUCLEOLIN NUDC NUPR1 OLFML3 PA2G4 PAICS PDAP1 PDIA3 PDIA6 PFN1 POLE3 PPIC PRC1 PRR11 PRRX1 PSMD12 PSMD2 PTGES3 PTMA PTPN1 PTPN11 PTX3 RALA RALB RAN RNF168 RPL13A RPL37 RPL7L1 RPLP1 RPS19 RRP1B RSL1D1 S100A16 SAA1 SCD SCN9A SERBP1 SERPINE1 SERPINF1 SET SGTA SH3BGRL3 SH3KBP1 SLC20A1 SLK SMC4 SOD2 SON SPARC SPDL1 SRP72 SRRM1 SSR3 SSR4 STIP1 STMN1 SYNCRIP TACC3 TAGLN2 TCEAL4 TCOF1 TIMP3 TMEM119 TMEM59 TNFRSF12A TOP2A TPI1 TPM1 TPM3 TPM4 TPX2 TSLIG3A TSR1 TTC1 TUBA1B TUBA1C TUBB4B USP1 VIM WDR43 YWHAZ ZBTB38

Column: bmb-57-5-232-supple2.xlsx-cluster0_vs_cluster3-Unnamed_0
Genes (826): ABCE1 ACAT1 ACIN1 ACOT7 ACSL4 ACTB ACTG1 ACTR2 ACTR3 ADD1 ADISSP ADK AEBP1 AGPAT5 AK2 AKAP11 AKAP12 ALCAM ALDOA ANLN ANP32B ANP32E ANXA1 ANXA6 AP1B1 AP2M1 AP3B1 AP3M2 APLP2 ARCN1 ARF1 ARF4 ARHGAP18 ARHGAP22 ARHGAP29 ARHGDIA ARL3 ARPC1A ARPC1B ARPC2 ARPC5 ARPP19 ASCC3 ASPH ATP1A1 ATP5F1A ATP5F1B ATPAF1 ATXN2L AURKA AURKAIP1 AZIN1 BAG2 BANF1 BASP1 BAZ1A BAZ1B BCAP29 BCAS2 BCAT1 BCLAF1 BIRC5 BLZF1 BOLA3 BRCC3 BUB1B BUB3 BZW1 BZW2 C12orf75 C1QBP C6orf62 CACYBP CALD1 CALM1 CALM3 CANX CAP1 CAPN2 CAPZA1 CAPZA2 CAV1 CAV2 CAVIN1 CAVIN3 CBR1 CBX1 CBX3 CBX5 CCBE1 CCDC124 CCDC137 CCDC34 CCDC6 CCDC86 CCDC88A CCNB1 CCND1 CCT2 CCT3 CCT4 CCT5 CCT6A CCT8 CD109 CD44 CDC16 CDC20 CDC37 CDC42BPB CDC5L CDCA8 CDK2AP2 CDKN3 CEBPZ CENPF CENPU CENPW CEP152 CEP55 CEP57 CFAP97 CFL1 CFL2 CGGBP1 CHCHD1 CHCHD2 CHD4 CHLSN CHMP4B CISD1 CISD2 CKAP2 CKAP2L CKAP5 CKLF CKS2 CLDN11 CLIC4 CLINT1 CLSPN CMC2 CNBP CNOT7 COL1A1 COL1A2 COL3A1 COL4A1 COL8A1 COPB1 COPB2 COPS6 CORO1C COTL1 COX17 CPSF2 CRCP CSNK2A1 CTBP2 CTDSPL2 CTNNAL1 CTNNBL1 CTSC CWC15 CXCL5 CYB5B CYCS CYP1B1 DAP DAP3 DAZAP1 DBNL DCBLD2 DCN DDX1 DDX10 DDX18 DDX21 DDX27 DDX46 DDX54 DDX6 DEK DEPDC1 DHX29 DHX38 DHX9 DIAPH1 DKC1 DLGAP5 DNAJA1 DNAJB1 DNAJB11 DNAJC10 DNAJC2 DNAJC9 DNMT1 DPM2 DPT DRAP1 DTD1 DTYMK DYNLL2 DYNLRB1 DYNLT3 EBNA1BP2 ECI2 ECPAS EI24 EIF1AX EIF2AK1 EIF2AK4 EIF2S1 EIF2S2 EIF3A EIF3G EIF3I EIF4B EIF4E EIF4G1 EIF4G2 EIF5 EIF5A EIF5B EIF6 ELK3 ELOC EMC6 EMP1 ENO1 EPB41L2 EPRS1 ERCC1 ERH ESCO2 ETS1 ETV1 EXOSC8 EZH2 EZR FABP5 FADD FAM111B FARSB FBL FDPS FGF5 FH FKBP1A FLNB FLNC FNDC3A FSCN1 FTH1 FTL FTSJ3 FUS G3BP2 GAPDH GINS2 GLG1 GLIPR1 GLO1 GLRX3 GNAI3 GNG12 GNG5 GNL3 GNPNAT1 GOLGA3 GOLIM4 GPATCH11 GPATCH4 GPN3 GRB2 GRPEL1 GSPT1 GSTO1 GTF2A1 GTF2F1 GTF3A GTPBP4 GTSE1 H2AZ1 H2AZ2 H3-3B H4C3 HADHA HARS1 HAS2 HAX1 HDGF HDLBP HELLS HMGA1 HMGA2 HMGB1 HMGN1 HMGN2 HMMR HNRNPA1 HNRNPA2B1 HNRNPA3 HNRNPAB HNRNPD HNRNPDL HNRNPF HNRNPH3 HNRNPK HNRNPM HNRNPR HNRNPU HNRNPUL2 HOOK3 HSP90AA1 HSP90AB1 HSP90B1 HSPA13 HSPA4 HSPA5 HSPA8 HSPA9 HSPD1 HSPE1 HSPH1 HTATSF1 HYCC1 HYOU1 IBTK IGF2BP2 IGF2BP3 IGFBP3 IK IKBIP ILF2 ILF3 ILK IMP4 IMPDH1 INIP INSIG1 IPO7 ISG20L2 ITGA2 ITGB1 ITPRID2 JAK1 JPT1 KARS1 KHDRBS1 KIAA0586 KIDINS220 KIF11 KIF20B KIF4A KIF5B KLF6 KMT2A KMT5A KNL1 KNOP1 KNSTRN KPNA2 KPNA3 KPNA4 KPNB1 KTN1 LARP1B LARP4 LASP1 LBR LDHB LGALS1 LIMS1 LMAN1 LMNA LMNB1 LMO4 LMO7 LOX LPXN LRRC59 LRRFIP1 LRRFIP2 LSM5 LTBP1 LYPLA1 MAFF MAGOHB MAK16 MALSU1 MAP3K13 MAP3K20 MAP4 MCM3 MCM4 MCM6 MCM8 MFAP4 MFAP5 MFN2 MGLL MIS18BP1 MKI67 MKKS MLEC MMADHC MORF4L2 MRPL11 MRPL15 MRPL17 MRPL52 MRPS10 MRPS12 MRPS15 MRPS18C MRPS23 MRPS25 MRPS35 MRPS5 MRTO4 MSANTD3 MSN MSRB3 MT-ATP8 MT-ND4L MT1E MT2A MTCH2 MTDH MTIF2 MTPN MTRF1L MYO10 MYO1B MZT1 NAA15 NAA50 NANS NARS1 NASP NAV3 NCAPG2 NCOR1 NDUFB6 NDUFS2 NES NF2 NHP2 NIN NIPA2 NKTR NOC3L NOL11 NOL8 NOLC1 NOM1 NONO NOP14 NOP16 NOP53 NOP56 NOP58 NPM1 NREP NRP1 NSD2 NT5E NTM NUCKS1 NUCLEOLIN NUDC NUDCD1 NUDT21 NUF2 NUFIP2 NUSAP1 OGFOD1 OLFML3 ORC6 OSBPL8 PA2G4 PABPC1 PABPC4 PAFAH1B2 PAICS PAK1 PAPOLA PARK7 PARP1 PBK PCBP1 PCNA PCNP PDAP1 PDCD11 PDCD5 PDIA3 PDIA4 PDIA6 PDLIM1 PES1 PFN1 PHB1 PHLDA1 PITPNB PJA2 PKM PLAT PLOD2 PLP2 PMM2 POLD2 POLD3 POLE3 POLR1G POLR2C POLR2D POP7 PPFIBP1 PPM1G PPP1R7 PPP2R2A PPP2R3A PPP2R5E PPP3CA PRC1 PRELID1 PRKAR2A PRKD3 PRKDC PRMT1 PRPF38A PRPF4 PRPF40A PRR11 PRRX1 PSIP1 PSMA2 PSMA4 PSMB1 PSMB4 PSMB6 PSMB7 PSMC3IP PSMC5 PSMC6 PSMD1 PSMD12 PSMD13 PSMD2 PSMD4 PSME3IP1 PSME4 PTGES3 PTMA PTMS PTPN1 PTPN11 PTPN12 PTPRF PTTG1 PUM3 PUS7L PWP1 RAB11FIP2 RAB35 RAB8A RAD21 RALA RALB RALBP1 RAN RANBP1 RAP1B RAP1GDS1 RARS1 RARS2 RBBP7 RBM26 RBM3 RBM42 RBM8A RBMX RECQL RFC2 RFLNB RGS10 RLIG1 RNASEH1 RNF168 RNPS1 RPA2 RPA3 RPF2 RPL10A RPL14 RPL18 RPL22L1 RPL3 RPL35 RPL36AL RPL7L1 RPL8 RPS16 RPS2 RPS23 RPS3 RPS7 RRM1 RRM2 RRP15 RRP1B RRS1 RSPRY1 RSU1 RUVBL1 S100A16 SAA1 SAFB SAFB2 SAP30BP SCAF11 SCD SCN9A SCRN1 SDF2L1 SDHC SEC13 SEC23A SEC63 SELENOK SELENOS SERBP1 SERP1 SERPINB6 SERPINE1 SET SF3B5 SFPQ SFRP1 SFXN1 SGTA SH3BGRL3 SH3KBP1 SHCBP1 SKA2 SKIC3 SLAIN2 SLBP SLC20A1 SLC25A24 SLC25A5 SLC30A9 SLIRP SLK SMAD5 SMAP2 SMARCA4 SMARCC1 SMARCC2 SMC1A SMC2 SMC4 SMCHD1 SMIM15 SMS SNRPA SNRPA1 SNRPB SNRPD1 SNRPD3 SNRPE SNRPF SNRPG SNU13 SOD2 SPARC SPATS2 SPATS2L SPDL1 SPOUT1 SPRED1 SPTBN1 SPTSSA SRM SRP68 SRP72 SRPK1 SRRM1 SRRT SRSF1 SRSF10 SRSF2 SRSF3 SRSF4 SRSF7 SSR1 SSR2 SSR3 SSRP1 STARD4 STC1 STIP1 STK39 STMN1 STRAP STX2 SUB1 SUCLG2 SUGT1 SUZ12 SYAP1 SYNCRIP SZRD1 TACC3 TAF13 TAGLN2 TARDBP TARS1 TBX3 TCEA1 TCHP TCOF1 TCP1 TFAM TGS1 TIMM13 TIMM17A TIMM21 TK1 TKT TLN1 TM9SF3 TMA16 TMEM119 TMEM123 TMEM126A TMEM154 TMEM183A TMF1 TMPO TMX3 TNFRSF12A TOMM34 TOMM40 TOP1 TOP2A TOR1AIP2 TPI1 TPM1 TPM2 TPM3 TPM4 TPP2 TPX2 TRA2B TRAM2 TRIM44 TRIO TRIOBP TRIP12 TRMT6 TSLIG3A TSLIG3B TSR1 TTC1 TTL TUBA1B TUBA1C TUBB2A TUBB4B TUBB6 TUFM TWF1 TXNL1 UAP1 UBA5 UBA6 UBB UBE2C UBE2D3 UBE2K UBE3A UBQLN1 UCHL5 UFM1 UHMK1 UHRF2 USP1 USP12 USP14 USP16 UTP6 VCAN VCP VDAC1 VEGFA VEPH1 VEZT VIM VMA21 VPS25 VPS26A WDR3 WDR36 WDR43 WDR82 XPO1 XPOT XRCC5 XRCC6 YARS1 YES1 YIF1A YTHDF3 YWHAH YWHAQ YWHAZ ZBTB38 ZCCHC9 ZFC3H1 ZMPSTE24 ZMYND8 ZNF770 ZWILCH

Column: bmb-57-5-232-supple2.xlsx-cluster0_vs_cluster2-Unnamed_0
Genes (61): ACSL1 AKR1C1 COL11A1 COL1A1 COL1A2 COL3A1 CYP1B1 EEF1A1 EEF2 FADS2 FN1 FTH1 FTL LAMA2 LAMB1 MT-ATP8 MT-CO1 MT-ND2 MT-ND4 MT2A NAP1L1 NID1 PABPC1 RPL10A RPL11 RPL12 RPL13 RPL14 RPL15 RPL23 RPL23A RPL26 RPL28 RPL3 RPL34 RPL36A RPL37 RPL37A RPL38 RPL4 RPL5 RPL7 RPL7A RPLP0 RPS11 RPS12 RPS13 RPS15A RPS16 RPS19 RPS20 RPS23 RPS25 RPS27 RPS4X RPS6 RPS8 SAA1 THY1 TPT1 TXN

Column: bmb-57-5-232-supple2.xlsx-clusters0_2_vs_cluster3-Unnamed_0
Genes (877): AAK1 ABCE1 ACAT1 ACAT2 ACIN1 ACOT7 ACSL4 ACTB ACTG1 ACTR2 ACTR3 ADD1 ADISSP ADK ADRM1 AFG3L2 AGPAT5 AK2 AKAP12 ALCAM ALDOA ANKMY2 ANLN ANP32B ANP32E ANXA1 ANXA2 ANXA6 AP1B1 AP2B1 AP2M1 AP2S1 AP3B1 AP3M2 APLP2 APPL1 ARCN1 ARF1 ARF4 ARHGAP18 ARHGAP22 ARHGDIA ARL3 ARPC1A ARPC1B ARPC2 ARPC4 ARPC5 ASCC3 ASPH ATP1A1 ATP5F1A ATP5F1B ATP5F1C ATP6V0B ATPAF1 ATXN2L AURKA AURKAIP1 AZIN1 BAG2 BANF1 BASP1 BAZ1A BAZ1B BCAP29 BCAS2 BCAT1 BCCIP BCLAF1 BIRC5 BLZF1 BOLA3 BRCC3 BUB1B BUB3 BZW1 BZW2 C11orf58 C12orf75 C1QBP C6orf62 CACYBP CALD1 CALM1 CALM3 CANX CAP1 CAPN2 CAPNS1 CAPZA1 CAPZA2 CAV1 CAV2 CAVIN1 CAVIN3 CBR1 CBX1 CBX3 CBX5 CCBE1 CCDC124 CCDC137 CCDC34 CCDC6 CCDC86 CCDC88A CCNB1 CCND1 CCT2 CCT3 CCT4 CCT5 CCT6A CCT8 CD109 CD44 CD59 CDC16 CDC20 CDC37 CDC42 CDC5L CDCA8 CDH2 CDK2AP2 CDKN3 CEBPZ CENPF CENPN CENPU CENPW CENPX CEP152 CEP55 CFAP298 CFAP97 CFL1 CFL2 CGGBP1 CHCHD1 CHCHD2 CHD4 CHLSN CHMP4B CISD1 CISD2 CKAP2 CKAP2L CKAP5 CKLF CKS2 CLDN11 CLINT1 CLSPN CMC2 CMSS1 CNBP CNOT7 COL11A1 COL1A1 COL1A2 COL3A1 COL4A1 COL8A1 COMMD8 COPB1 COPB2 COPS6 CORO1C COTL1 COX17 CPSF2 CRCP CSNK2A1 CTBP2 CTDSPL2 CTNNAL1 CTNNBL1 CTPS1 CTSC CWC15 CXCL3 CXCL5 CYB5B CYCS CYP1B1 DAP DAP3 DAZAP1 DCBLD2 DCN DDX1 DDX10 DDX18 DDX21 DDX27 DDX46 DDX54 DDX6 DEK DENR DEPDC1 DFFA DHX29 DHX38 DHX9 DIAPH1 DKC1 DLGAP5 DNAJA1 DNAJC10 DNAJC2 DNAJC9 DNMT1 DPT DRAP1 DST DTD1 DTYMK DYNLL1 DYNLL2 DYNLRB1 DYNLT3 EBNA1BP2 ECHS1 ECI2 ECPAS ECT2 EDEM3 EI24 EIF1AX EIF2AK4 EIF2S1 EIF3A EIF3G EIF3I EIF4E EIF4G1 EIF4G2 EIF5 EIF5A EIF5B EIF6 ELK3 ELOC ELOVL6 EMC6 EML4 EMP1 ENAH ENO1 EPB41L2 EPRS1 ERC1 ERCC1 ERH ESCO2 ETF1 ETS1 ETV1 EXOSC8 EZH2 EZR FABP5 FADD FAM111B FARSB FBL FDPS FGF5 FKBP1A FLNB FLNC FNDC3A FRMD4A FSCN1 FTH1 FTL FTSJ3 FUS FXYD5 G3BP2 GAPDH GATAD2A GINS2 GLG1 GLIPR1 GLO1 GLRX3 GMNN GNAI3 GNB2 GNG12 GNG5 GNL3 GNPNAT1 GOLGA3 GOLIM4 GPATCH11 GPATCH4 GPN3 GRB2 GRPEL1 GSPT1 GSTO1 GTF2A1 GTF2F1 GTF3A GTF3C6 GTPBP4 GTSE1 H2AZ1 H2AZ2 H3-3B H4C3 HADHA HAS2 HDGF HDLBP HELLS HMGA1 HMGA2 HMGB1 HMGN1 HMGN2 HMMR HNRNPA1 HNRNPA2B1 HNRNPA3 HNRNPAB HNRNPD HNRNPDL HNRNPF HNRNPH3 HNRNPK HNRNPM HNRNPR HNRNPU HNRNPUL2 HOOK3 HSP90AA1 HSP90AB1 HSP90B1 HSPA13 HSPA4 HSPA5 HSPA8 HSPA9 HSPD1 HSPE1 HSPH1 HTATSF1 HYCC1 HYOU1 IBTK IDH3A IGF2BP2 IGF2BP3 IGFBP3 IK IKBIP ILF2 ILF3 ILK IMP4 IMPDH1 INIP INSIG1 IPO7 ISG20L2 ITGA2 ITGB1 ITPRID2 JPT1 KARS1 KCTD3 KHDRBS1 KIAA0586 KIDINS220 KIF11 KIF20B KIF4A KIF5B KLC1 KLF6 KMT5A KNL1 KNOP1 KNSTRN KPNA2 KPNA3 KPNA4 KPNB1 KTN1 LARP1 LARP1B LARP4 LASP1 LBR LDHB LEO1 LGALS1 LIMS1 LMAN1 LMNA LMNB1 LMO4 LMO7 LOXL2 LPXN LRRC59 LRRFIP1 LRRFIP2 LSM3 LSM4 LSM5 LTBP1 LYAR LYPLA1 MAFF MAGED2 MAGOHB MAK16 MAP3K13 MAP3K20 MAP4 MCM3 MCM4 MCM6 MCM8 METTL26 MFAP4 MFN2 MGLL MICAL2 MIS18BP1 MKI67 MKKS MLEC MRPL11 MRPL12 MRPL15 MRPL17 MRPL3 MRPL42 MRPL52 MRPS10 MRPS15 MRPS18C MRPS21 MRPS23 MRPS25 MRPS26 MRPS35 MRPS5 MRTO4 MSANTD3 MSN MSRB3 MT1E MT2A MTCH2 MTDH MTIF2 MTPN MTRF1L MYH9 MYO10 MYO1B MZT1 NAA15 NAA50 NANS NARS1 NASP NCAPG2 NCOR1 NDUFA5 NDUFAB1 NDUFB6 NDUFS2 NES NF2 NHP2 NIBAN1 NIN NIPA2 NKTR NME1 NOC3L NOL11 NOL7 NOL8 NOLC1 NONO NOP10 NOP14 NOP16 NOP56 NOP58 NPM1 NREP NRP1 NSD2 NT5E NTM NUCKS1 NUCLEOLIN NUDC NUDCD1 NUF2 NUFIP2 NUPR1 NUSAP1 OGFOD1 OLFML3 ORC6 PA2G4 PAFAH1B2 PAICS PAK1 PAPOLA PARK7 PARP1 PBK PCBP1 PCNA PCNP PDAP1 PDCD11 PDCD5 PDCL3 PDIA3 PDIA4 PDIA6 PES1 PFN1 PGM3 PGP PHB1 PHLDA1 PIN1 PITPNB PJA2 PKM PLAT PLEKHB2 PLEKHJ1 PLOD2 PLP2 PMM2 PNO1 POLD2 POLD3 POLE3 POLR1G POLR2C POLR2D POP7 POU2F2 PPAT PPFIBP1 PPM1G PPP1CA PPP1R7 PPP2CA PPP2R2A PPP2R3A PPP2R5E PPP3CA PRC1 PREB PRELID1 PRKAR2A PRKDC PRMT1 PRPF38A PRPF4 PRPF40A PRR11 PRRX1 PSIP1 PSMA1 PSMA2 PSMA7 PSMB1 PSMB5 PSMB6 PSMB7 PSMC1 PSMC3IP PSMC4 PSMC5 PSMC6 PSMD1 PSMD12 PSMD13 PSMD2 PSME3IP1 PSME4 PTGES3 PTMA PTMS PTPN1 PTPN11 PTPN12 PTPRF PTTG1 PUM3 PUS7L PWP1 QKI RAB11FIP2 RAB14 RAB35 RAB8A RAD21 RALA RALB RALBP1 RAN RANBP1 RAP1GDS1 RARS1 RARS2 RBBP7 RBM22 RBM26 RBM3 RBM42 RBM8A RBMX RBPJ RDX RECQL RFC2 RFLNB RGS10 RHOC RIF1 RIOK2 RLIG1 RNASEH1 RNF168 RPA2 RPA3 RPF1 RPF2 RPL22L1 RPL35 RPL7L1 RPL8 RPS2 RRM1 RRM2 RRP15 RRP1B RRP7A RRS1 RSL1D1 RSPRY1 RSU1 RUVBL1 S100A16 SAA1 SAE1 SAFB2 SART3 SCD SCN9A SCRN1 SDF2L1 SDHC SEC61G SEC63 SELENOK SERBP1 SERP1 SERPINB6 SERPINE1 SET SF3B2 SFPQ SFRP1 SFXN1 SGTA SH3BGRL3 SH3KBP1 SHCBP1 SKA2 SKIC3 SLAIN2 SLBP SLC20A1 SLC25A24 SLC25A5 SLC30A9 SLF2 SLIRP SLK SMAD5 SMAP2 SMARCA4 SMARCC1 SMC1A SMC2 SMC4 SMCHD1 SMIM15 SMS SNRPA SNRPA1 SNRPB SNRPD1 SNRPD2 SNRPD3 SNRPF SNRPG SON SPARC SPATS2 SPCS3 SPDL1 SPOUT1 SPRED1 SPRYD7 SPTBN1 SPTSSA SPTY2D1 SRM SRP68 SRP72 SRPK1 SRRM1 SRRT SRSF1 SRSF10 SRSF2 SRSF3 SRSF4 SRSF7 SSR2 SSR3 SSRP1 STARD4 STC1 STIP1 STK39 STMN1 STRAP STX2 SUB1 SUCLG2 SUGT1 SUZ12 SYAP1 SYNCRIP SZRD1 TACC3 TAF13 TAGLN2 TARDBP TARS1 TBX3 TCEA1 TCEAL4 TCHP TCOF1 TCP1 TFAM THUMPD3 TIMM13 TIMM17A TIMM21 TIMP3 TIPARP TK1 TKT TLN1 TM9SF3 TMA16 TMED9 TMEM126A TMEM154 TMEM183A TMPO TNFRSF12A TNPO3 TOMM34 TOMM40 TOP2A TPI1 TPM1 TPM2 TPM3 TPM4 TPP2 TPX2 TRA2B TRAK2 TRAM2 TRIM44 TRIO TRIOBP TRIP12 TRMT112 TRMT6 TSLIG3A TSLIG3B TSR1 TSR2 TTC1 TTL TUBA1B TUBA1C TUBB2A TUBB4B TUBB6 TUFM TUT7 TWF1 TXNL1 U2SURP UAP1 UBA5 UBA6 UBE2C UBE2D3 UBE2K UBE2N UBE3A UBQLN1 UCHL5 UFM1 UHMK1 UHRF2 UQCRC1 URM1 USP1 USP12 USP14 UTP14A VAMP3 VASP VCAN VCP VDAC1 VEGFA VEPH1 VEZT VIM VMA21 VPS25 VPS26A VRK2 WBP11 WDR3 WDR36 WDR43 WDR82 XRCC5 XRCC6 YES1 YIF1A YKT6 YTHDF3 YWHAH YWHAQ YWHAZ ZBTB38 ZCCHC9 ZFC3H1 ZMPSTE24 ZMYND8 ZNF770 ZWILCH

Column: bmb-57-5-232-supple2.xlsx-cluster2_vs_cluster3-Unnamed_0
Genes (541): ACAT2 ACBD3 ACIN1 ACSL4 ACTB ACTG1 ACTR2 AFG3L2 AKAP12 ALCAM ALDOA ANLN ANP32B ANP32E ANXA2 AP1B1 AP2B1 AP2S1 ARCN1 ARF1 ARHGAP18 ARHGAP22 ARPC1B ARPC2 ARPC5 ASCC3 ASPH ATG12 ATP5F1B ATP5IF1 AURKA BANF1 BAZ1B BCLAF1 BIRC5 BLZF1 BOLA3 BRCC3 BUB1B BUB3 BZW1 C11orf58 C12orf75 C1QBP C1R C1S CALD1 CALM1 CALM3 CAP1 CAPN2 CAV1 CAV2 CAVIN1 CBR1 CBX1 CBX3 CBX5 CCDC137 CCDC86 CCDC88A CCNB1 CCND1 CCT5 CCT6A CD44 CD59 CDC20 CDC42 CDC5L CDCA8 CDV3 CEBPZOS CENPF CFAP97 CGGBP1 CHCHD2 CHD4 CHLSN CIB1 CISD2 CKAP2 CKAP2L CKAP4 CKS2 CLDN11 CLSPN CMSS1 CNBP CNOT7 COL11A1 COL1A1 COL1A2 COL3A1 COL8A1 COPB1 COPB2 COPS6 CORO1C COTL1 CPSF2 CSNK2A1 CST3 CTSC CXCL3 CXCL5 CXCL8 CYB5B CYCS DAP DAZAP1 DCBLD2 DCN DDX1 DDX18 DDX21 DDX46 DDX6 DEK DENR DEPDC1 DHX29 DHX38 DIAPH1 DKC1 DLGAP5 DNAJA1 DNAJC9 DNMT1 DPT DRAP1 DTD1 DTYMK DYNLL1 EBNA1BP2 ECHS1 EEF1A1 EIF1AX EIF2S1 EIF3I EIF3J EIF4G1 EIF4H EIF5A ELK3 ELOC EMC6 EMP1 ENO1 ENSA EPRS1 ERH ESCO2 ESF1 ETF1 EZH2 EZR FABP5 FADS2 FAM111B FARSB FCF1 FGF5 FGFR1OP2 FKBP1A FLII FLNC FRMD6 FTH1 FTL FTSJ3 FUS G3BP2 GAPDH GATAD2A GDI2 GLIPR1 GLO1 GLRX3 GNG12 GNL3 GNPNAT1 GOLIM4 GPATCH4 GRB2 GRPEL1 GSPT1 GSTO1 GTF3A GTPBP4 GTSE1 H2AZ1 H3-3B H4C3 HAS2 HDGF HELLS HMGA1 HMGA2 HMGB1 HMGCS1 HMGN1 HMGN2 HMMR HNRNPA1 HNRNPA2B1 HNRNPA3 HNRNPAB HNRNPD HNRNPDL HNRNPH3 HNRNPK HNRNPM HSBP1 HSP90AA1 HSP90AB1 HSP90B1 HSPA4 HSPA5 HSPA8 HSPA9 HSPD1 HSPE1 HYCC1 HYOU1 IFI6 IFITM3 IGF2BP2 IGF2BP3 IKBIP ILF2 ILF3 ILK INSIG1 ISG20L2 ITGA2 ITGB1 ITGBL1 JPT1 KDELR2 KIF11 KIF20B KIF4A KIF5B KNL1 KPNA2 KPNA4 KPNB1 KRR1 KTN1 LAMA2 LAMB1 LDHB LGALS1 LMAN1 LMNB1 LRRC59 LRRFIP1 LSM3 LSM5 MAN1A1 MAP1B MAP4 MCFD2 MCL1 MCM4 MCM8 MFAP4 MFGE8 MGLL MIS18A MKI67 MLEC MMP2 MRPL14 MRPL33 MRPL52 MRPS10 MRPS21 MRPS25 MRPS26 MRPS35 MSN MT1E MT2A MTPN MYL6 MYO1B NAA15 NCBP2 NDUFAB1 NES NF2 NFE2L1 NFIC NHP2 NID1 NIN NIPA2 NNMT NOC3L NOL7 NOLC1 NOP16 NOP56 NOP58 NQO1 NREP NRP1 NSD2 NTM NUCKS1 NUCLEOLIN NUDC NUPR1 NUSAP1 NUTF2 OGFOD1 ORC6 PA2G4 PAFAH1B1 PAICS PAPOLA PCNP PDAP1 PDIA3 PDIA4 PDIA6 PEA15 PFDN1 PFN1 PHB1 PHF3 PHLDA1 PIK3R1 PITPNB PJA2 PKM PLP2 PNO1 POLE3 POLR1G POLR2D PPAT PPFIBP1 PPID PPM1G PPP1R14B PPP2CA PPP2R2A PPP2R3A PRC1 PREB PRMT1 PRPF4 PRPF40A PRR11 PRRX1 PSIP1 PSMA1 PSMA7 PSMB5 PSMB6 PSMC1 PSMC3IP PSMD1 PSMD12 PSMD13 PSMD2 PSME4 PTGES3 PTMA PTPN1 PTPN11 PTTG1 PTX3 PUS7L RAB8A RALA RALB RAN RANBP1 RBM8A RBMX RBPJ RECQL RHOC RND3 RNF168 RO60 RPL13A RPL22L1 RPL37 RPL7L1 RPS12 RPS19 RPS25 RRM2 RRP15 RRP1B RRS1 RSL1D1 S100A16 SCD SCN9A SCRN1 SEC61G SELENOW SERBP1 SERP1 SERPINE1 SERPINF1 SET SFRP1 SFXN1 SGTA SH3BGRL3 SH3KBP1 SHCBP1 SKA2 SKP1 SLBP SLC16A3 SLC20A1 SLC25A24 SLC25A5 SLF2 SLIRP SLK SMAP2 SMARCC1 SMC4 SMS SNRPA SNRPB SNRPD1 SNRPD2 SNRPG SON SPARC SPATS2 SPDL1 SPRYD7 SPTSSA SRP72 SRPRA SRRM1 SRRT SRSF2 SRSF3 SRSF7 SSR2 SSR3 SSRP1 STC1 STIP1 STMN1 STX2 SUB1 SUZ12 SYAP1 SYNCRIP TACC3 TAF13 TAGLN TAGLN2 TARDBP TBX3 TCEAL4 TCHP TCOF1 TCP1 TFAM THAP5 THY1 TIMM13 TIMM17A TIMM21 TIMP3 TIPARP TK1 TMA16 TMEM183A TMPO TMSB10 TNFRSF12A TNPO3 TOMM20 TOMM34 TOP2A TPI1 TPM1 TPM2 TPM3 TPM4 TPT1 TPX2 TRIM44 TSLIG3A TSLIG3B TSR1 TTC1 TUBA1B TUBA1C TUBB4B TUBB6 TUT7 TXLNA TXN TYW3 UACA UAP1 UBE2K UBE2L3 UBE2N UCHL5 UHRF2 USP1 USP10 VCP VDAC1 VEPH1 VIM VPS26A WBP11 WDR43 XRCC5 XRCC6 YBX1 YIPF5 YWHAB YWHAG YWHAH YWHAQ YWHAZ ZBTB38 ZC3H15 ZC3H7A ZMYND8 ZNF706 ZWILCH
